Paper: PMC6013957
Source: Rummagene, which extracts columns of genes from supplementary tables. Genes are given as human symbols even where the study used another organism, and not in the table's order.

Column: 12859_2018_2246_MOESM3_ESM.xlsx-Sheet1-Unnamed_1
Caption: of the RNA-isolation has been described previously [16, 17]; briefly, RNA was isolated from **3**  Details on the RT-qPCR assays. (XLSX 14 kb)
Genes (33): ACTB APOBEC3B BGN CDC20 CDH2 CDK1 CXCL5 EPCAM ESR1 ESR2 FAP FN1 GADD45B HMBS HPRT1 IGF1 IGF2 INHBA KPNA2 LEPR MKI67 MYBL2 MYC PSCA PTEN PTPRC SPP1 SYK TBP TGFB1 TP53 VEGFA VIM

Column: 12859_2018_2246_MOESM5_ESM.xlsx-Sheet1-Unnamed_1; 12859_2018_2246_MOESM5_ESM.xlsx-Sheet1-Unnamed_2
Caption: the 30 genes to the RT-qPCR levels over all samples (Fig. 3a, Additional file **5**)  Correlation coefficients for each method compared to RT-qPCR. (XLSX 10 kb)
Genes (30): ACTB APOBEC3B BGN CDC20 CDH2 CDK1 CXCL5 EPCAM ESR1 ESR2 FAP FN1 GADD45B IGF1 IGF2 INHBA KPNA2 LEPR MKI67 MYBL2 MYC PSCA PTEN PTPRC SPP1 SYK TGFB1 TP53 VEGFA VIM

Column: 12859_2018_2246_MOESM10_ESM.xlsx-Sheet1-Unnamed_1
Caption: and RLE normalized data, showing very comparable SNRs, but outperformed TPM (see Additional file **10**)  Signal-to-Noise Ratios. (XLSX 9 kb)
Genes (8): APOBEC3B CDK1 EPCAM IGF1 MYBL2 MYC SPP1 SYK
